Source: Rummagene, which extracts columns of genes from supplementary tables. Genes are given as human symbols even where the study used another organism, and not in the table's order.

Genes (18): ACSL3, ACTB, AKT1, AR, CDK1, FKBP5, GAPDH, KLK2, KLK3, NKX3-1, PLPP1, RAB3B, SLC3A2, SNRNP200, SRRM1, SRSF3, STEAP1, STEAP2
Column: mmc1.pdf-3-Unnamed_0; mmc1.pdf-3-Unnamed_1; mmc3.pdf-11-Unnamed_0; mmc3.pdf-11-Unnamed_1

Genes (9): ACSL3, FKBP5, KLK2, KLK3, NKX3-1, PLPP1, RAB3B, STEAP1, STEAP2
Column: mmc2.xlsx-Sheet1-Table_S2_Gene_sets_used_to_infer_AR_AR-V7_activity_and_resistance_to_ADT

Genes (58): AKAP12, ANKRD30B, AR, ATF7, BAZ2A, C4orf36, CAPN7, CBR4, CDYL2, CROT, CS, CTPS2, CYP4F8, DCAF6, DOP1B, ELL2, FASN, GALNT7, GRIN3A, GSPT1, HOMER2, HOXB13, IFT57, LRRC41, MALT1, NUDT4, PITPNA, PPP2R3A, PPP3CA, PTER, RAB40B, RAB5B, SMPDL3A, SNX1, SPATS2, SRC, STEAP1, STEAP2, TMBIM6, TMSB4Y, UBE2E3, USP54, VMA22, WWC1, ZFX, ZNF138, ZNF174, ZNF285, ZNF43, ZNF525, ZNF528, ZNF583, ZNF680, ZNF682, ZNF726, ZNF761, ZNF813, ZNF85
Column: mmc2.xlsx-Sheet1-Unnamed_1

Genes (47): AGBL4, AGTPBP1, AMOTL1, ANK3, ARHGAP6, ASPH, ATG16L1, ATP6V1H, BCAT2, CLSTN1, CNTNAP2, COBLL1, DGKB, DNAH5, DNER, EXT2, GPC6, HIF3A, HSD17B14, IL20RA, KIF5C, KLF9, KRTAP19-7, LARS2, LIMD1, LPP, MAML3, MBNL1, NFIC, NSMCE2, PARD3B, PDE6A, PMFBP1, PNKD, PTGFR, RALA, RBM33, RECK, RERE, RPH3AL, SBF2, THADA, TK2, TOP2B, UBE2R2, XBP1, ZBTB20
Column: mmc2.xlsx-Sheet1-Unnamed_2

Paper: PMC11697196
